Gene lists read by software from the paper's tables and supplementary files (Rummagene). Names were converted to human gene symbols, whatever the organism studied; row order is not kept.

Genes (174): AGMO, DDR2, DCN, ABI3BP, COL8A1, LOX, NEDD4, ASPN, ARSJ, KCNJ13, GREM1, AHNAK2, COL1A2, COL3A1, SCRG1, MAP1A, CALHM5, ZEB1, ALPK2, LURAP1L, GUCY1A1, NFIX, DHRS9, NT5E, FLNC, PLK2, DDX60L, MMP1, FGF1, KCNMA1, RGS13, GLIS3, SEMA3C, POSTN, MAB21L2, SERPINE1, CD44, GABRP, GLIPR1, EPAS1, NNMT, NPY, CDH13, ITGBL1, CCDC80, NAV3, SP100, EBF3, CAPN2, FIBIN, IFI44L, EYA4, COL12A1, LIX1, IFI44, FABP4, PTGS2, ADGRG6, MME, SIX1, ITGA11, TLL1, SAMD9L, HHIP, PDE3A, ANXA1, RGS4, SLN, TM4SF1, PTHLH, COL6A3, NCAM1, LAMC2, CASP4, SERPINB2, AHNAK, SLFN11, EMP1, F2RL2, PTX3, LAMP3, MMP13, SERPINB7, BICC1, LTBP2, EPGN, LRP2, CSPG4, HTRA1, TGFBI, STARD13, COL11A1, PALLD, ZFPM2, AMOT, ANPEP, ADAMTSL1, NPR3, CDH11, RHOJ, FBLN5, NEK7, SGCD, ADAM12, OSMR, MKX, PXDC1, DKK1, INHBA, OLFML1, MICAL2, ZFHX4, DOCK10, FGF5, HTR2A, MEIS1, SNAI2, LUM, LHX9, MBNL2, FRMD6, MYOF, MFAP5, INPP4B, IGFBP7, PAPPA2, ADGRL4, DPYD, PDCD1LG2, MUC15, DAB2, ACADL, CPED1, VGLL1, MEOX2, FBN1, APBB1IP, IL7R, RELN, LGALS1, FAP, LGR5, BGN, HOXD10, KCNE4, PLEKHA2, ZFHX3, OGN, C1QTNF3, PRSS23, MOXD1, LAMA4, TGFB2, VEGFC, PRRX1, BNC1, NDNF, SAMD9, GFRA1, ARID5B, PRG4, MBNL1, CPA4, PDGFC, CD274, SAMD5, MGP, SGMS2, IFI6, HCFC2, COL1A1, IGFBP3, NTN4, VTCN1
Column: mmc2.xlsx-iPS-MSCs_-_day_0_vs_day_7-Unnamed_1
Caption: Gradual changes in gene expression were already observed during the first week of differentiation (**Table S1**)  Table S1. Differential Gene Expression and DNA Methylation in iPSCs versus iPS-MSCs Day 7

Genes (62): ERVMER34-1, PAH, DAB1, ZNF578, CST1, FABP7, OR52A1, IDO1, KDR, H2BC3, CNMD, SLC38A4, NODAL, H1-6, QNG1, PIPOX, HHLA1, CDHR1, SLITRK3, EOMES, DPPA2, OR5H14, CD177, ABHD12B, ARRDC3, SERPINB1, PLBD1, GPX2, EGR2, NPY5R, CRHBP, KCND2, ATP1A3, H1-1, H1-3, SFRP2, CYP2B6, HCN1, NARS1, QPCT, CHST9, RAB3C, NLGN1, RGS7BP, GPR160, HPDL, ZNF483, KCNK5, TACR3, NANOGP8, IGSF1, ETV1, NFE2L3, LDB2, GDF3, ALDOC, MIXL1, CAMKV, LRAT, EGR3, TXNIP, ERVH48-1
Column: mmc2.xlsx-iPS-MSCs_-_day_0_vs_day_7-Unnamed_5

Genes (1244): DNM2, PRR14L, MGP, THUMPD2, FOXK1, SMOC1, SMIM24, ETV6, SPINK13, HK2, CORIN, MED27, PARP1, PRKCQ, IFIT2, MBL2, FAM228A, EHD1, PFKFB3, TLE3, SETD1B, TRIM27, MAML1, CALHM4, BAMBI, CD44, FER, ABCE1, PRPF8, ERN1, USP47, CRIM1, FBXO5, TMEM45A, AUTS2, EXT1, SNRNP40, TRAPPC9, DPF3, NOS1AP, NNMT, KCNMA1, FHL2, RAPGEF5, LHFPL2, CLN5, PODXL, TSPAN9, TLL1, PPM1H, TMEM120B, PUM2, SLC3A2, DZIP1, CACNA1C, SPATA13, MGMT, VARS2, CARD10, LRRC42, ADGRD1, ZBTB18, TARS3, PSMC1, DGKH, STRN3, NSL1, SLC9A9, GALNT2, PREP, DGLUCY, CNTFR, CGB5, CTPS2, HDAC4, ATXN2, MTHFD2, ARHGAP26, MAP3K1, PLCE1, DOCK2, NUAK1, DDX46, SLC39A14, LSP1, CSTPP1, SLC39A11, JARID2, UNC13A, SLC2A1, TMEM135, TMEM201, ACSF3, CHLSN, CTDSPL, S100A10, BCL11B, ZNF516, GPSM2, FXYD3, INSC, SGPL1, AGK, PATE4, TXNDC12, PIK3CD, TMED8, CLCN1, PXDNL, PTDSS2, SLIT1, EIF4G3, FRK, CGNL1, DRC10, OR4A15, NRG2, MAPK14, SYTL5, DPYD, JAG1, AP3S2, POLE, ANXA2, ARHGAP10, VASN, NPFFR1, KIRREL1, EPHB2, KIF26B, PRKCE, ANGPT2, SPRY2, ERAP2, CLIP1, TXNDC5, ZMYM5, UNC5A, GUCA2A, ACOT7, TGFB2, RNF11, PSMD5, BCKDHB, PXT1, PTPRE, RASGRP3, FAM13B, CA10, TCP11L2, SNRNP200, OAT, SEH1L, GPER1, LRMDA, AVEN, G6PD, ABLIM1, WWP1, NGF, BAIAP2, MORN1, DKK3, ZFP36L1, PSAT1, USP36, RPL22, GALNT18, UBE4B, HNRNPK, DCT, ATP2C1, TBC1D14, ARHGEF10, NCK2, VAC14, NUSAP1, FAM107B, POFUT4, MAP7D1, RIC1, NDUFB1, QRICH1, MLIP, TMEM144, CAP2, MEGF6, LMO4, GRID1, SYNE2, PSMA5, QTGAL, SGK1, TMEM108, FARP1, RFX8, TRAPPC10, ZBTB20, CFAP20DC, TNFAIP8, IL21R, OSBPL5, AMOTL2, TMEM87A, KLHL29, STON2, EDC3, HIP1, LIX1, PTPRD, SCML4, RMP64, NR1H3, CADPS, DGKI, MPRIP, EPS15L1, MYO10, HLF, ST3GAL5, LDLRAD4, DCUN1D4, PDGFD, ABLIM2, SOX6, HECW1, ANO6, DCAF1, NRXN3, CIBAR1, FLT1, ALAS1, ABI1, ZFP36L2, PAPPA, CARMIL1, FOXN3, EEF1B2, TBCD, TMEM79, VAV2, NRXN2, MICAL2, ZNF267, TMTC3, FAM124B, PLXNB2, LRP5, SAXO1, GTF3C1, MALL, NPAS3, SERPINB9, OR2L3, ADAMTS8, NUDT5, PRKCH, CNTN3, RARB, BABAM1, ANO4, AGAP1, PRKCA, DPF2, DAAM1, WSB2, MYL12A, CHRM3, MSI2, DYRK1A, DPYSL3, MEOX1, SORBS2, CREB3L2, ASPSCR1, BTBD16, TASOR, TTLL5, SNX14, COL4A1, BTG3, MUC4, FDFT1, TLR2, GGA2, OR2T34, ALPL, PLEKHA2, ESPL1, BCAR1, ZC3H7A, GAK, ASIC2, KIF2C, DEPDC5, NINJ2, STK40, METAP1, P2RY6, RAD54L2, AZIN1, ARHGAP40, ARMC2, AP3B1, HNF1A, SLC7A5, PCCA, TRERF1, GXYLT2, FOXP1, DCAF13, ZCCHC3, CHST11, SLF1, UCK2, MAPK8IP3, KALRN, HMGB2, SLAMF9, USP22, HACD3, NLRP1, MEF2A, KTN1, ESRRG, BICD2, IRS2, ACTR1A, TAF1, ADAM19, SPIN1, TRAM2, HS3ST3A1, PTAR1, CENATAC, NTF3, SFMBT2, PRDM10, TRIM37, PLCB4, BOC, PCDH7, FGF14, CHD9, ACRV1, BOP1, ADAMTS12, KLF7, MAP3K3, MIPOL1, PRICKLE2, PDE4DIP, CAPZA1, CAVIN2, ASCC2, GLIPR1, ATXN1, PRKCB, ZIC3, ALDOA, USP37, IQCE, FAM81B, LRCH3, GNG7, POLK, RUNX1, CHD3, B3GALT5, KDM2A, PRMT7, EFNA5, ATP5MC2, ABTB2, KIAA1217, ZNF609, JAZF1, LIPC, MPP4, ADARB1, NAALADL2, POGZ, CDK12, MAFK, NCKAP5, PPARGC1A, TXNDC11, ATP1B1, ATP4B, CYTH1, APBB2, FMN2, OGFOD1, ARNT2, TSNARE1, RCSD1, CASP4, GOLIM4, HECTD1, TBC1D10B, PRKAG2, BAIAP2L1, TCERG1L, TRIP10, CUX2, PWWP3B, EGFR, SLC25A51, PDLIM1, HNRNPU, NLRP11, HSD17B13, OR2T4, PYGL, ANKRD46, BCL2L13, CCN1, SAFB, GRB10, DENND2B, AARS1, MAP3K14, ADAM12, INPP5A, PRLR, UBR4, MCMBP, GLIS1, ARFGAP1, ITGAE, H3-3A, TNKS, FGF1, ITGB5, ARL15, PITPNC1, CRADD, PHRF1, VOPP1, DDI2, PPP6R3, WWC3, CMSS1, FNIP1, UBR5, RNF103, GREB1L, SORCS2, LARP4B, SPMIP3, PCDH9, GPR155, RASAL2, MYADML2, IQGAP2, SDHAF3, SYDE2, BMERB1, FHAD1, SUSD6, MYBL2, FBXL18, STARD13, CCN4, LCLAT1, METTL8, FLNB, SAMD4A, ZNF92, CFDP1, PRKAR1B, TEX19, SLC44A3, HIRA, PLEKHG7, CCL5, MIA2, CRKL, TNPO2, VTCN1, MAN1A1, RIN2, SIN3A, FRMD3, KCNIP1, ZMIZ1, EBF3, KRT32, ERGIC1, ZFP91, ATG16L1, BDP1, SIK3, FRMD4A, KIF11, MAN1C1, PPIL4, RUNX3, SYNPO2, DDX1, EFNA2, SEMA6A, OR14C36, KLHL26, SLC43A2, FZD4, PTTG1IP, RAP1GAP, ANO2, PIP5K1C, NEK9, HDLBP, DEPDC1B, FIGN, ZCCHC14, PRPS2, MRPS9, PAK6, AFF3, AHNAK, UCN3, TRAF7, DIO2, DOT1L, MYOM2, TNIP2, COL5A1, MCM3AP, WDR25, MCM4, MAP4, PCDH10, ITPR1, CUL1, ILKAP, DLGAP2, SYNE1, MRPL23, DIDO1, GIMAP1, LRIG1, USP6NL, FNDC7, BRWD1, UXS1, TMEM109, ALDH18A1, KIF13B, MAD1L1, GPR156, NHSL3, PPP2R2C, LRP8, SRPK3, DHRS3, SH2D4A, AFDN, RERE, EIF3A, ANKRD11, ADD3, NALCN, CREBBP, STK24, HRH2, RABGAP1, TPR, GRAP2, SRPX2, TOX, COL25A1, ARID2, GPR39, OR4X1, SERPINE2, CRISPLD1, CD59, THADA, SBNO2, SAV1, MTSS1, CCDC102B, ANKRD1, FBXL7, LRRC37B, GADD45A, PABPC4, RAB12, NIPAL3, LCE1E, SAP130, CPE, BEND6, RPTOR, BRD4, ANKEF1, CDRT4, SUGCT, PIEZO1, CACNA1H, CXXC5, KLC1, OR1Q1, APP, PRICKLE1, KIAA1549, STXBP6, ADAMTS7, PPP1R3D, PLEKHG4B, SMARCC2, FAP, SECISBP2, ANXA1, SH2D3C, USP14, TIMP2, ZNF566, CHD8, TRPV2, PLEKHB2, HTT, PLP1, MB21D2, BTBD8, FCMR, DHX9, DACH2, TNS3, ERG, EBF2, VCPKMT, KLF6, MACROD2, SIPA1L1, SP100, KIDINS220, GRK5, HIPK1, OSBPL3, CERS6, GALNT16, IFRD1, SH3RF3, UBE2D3, TTC19, ADGRF4, CDCA7L, P3H1, LAMA5, AMPD3, SHOC2, PMEPA1, TFDP1, CIT, RORA, NFATC2IP, KANK2, RANBP9, ARHGEF12, LDLRAD3, SLC24A4, SFI1, ZMYND8, SLC60A1, LTBP1, INO80, RCVRN, PLEKHA6, UTS2B, PRPF3, CGN, SLA, USP40, RANGAP1, KCNMB3, ZC3H7B, RNF216, CAPN2, RASA3, ODAPH, SOBP, SRGAP3, HEG1, HM13, TADA1, SETBP1, PCM1, OR1E2, FAM174B, AMBRA1, LOXL2, WWP2, WEE1, CHSY1, NR2C2, CCDC93, NEURL1B, FAM91A1, FCSK, L2HGDH, ACOX3, ACAA2, OR8U8, SLC17A8, CHRNA7, RAB11FIP1, TRANK1, ENOX1, GBP4, SHB, GRIN2A, RFTN1, DNAH11, CTNNA3, STK10, SSH1, DAB1, SMG7, LIF, ADAR, ARID1B, TM9SF3, CHN2, NDFIP2, GRIP1, TBC1D2B, CKAP5, VWA8, NMNAT3, UNC119B, ACTBL2, FGF12, BANP, SIN3B, PRKCZ, MEGF10, DIP2C, DDR1, FHL1, LRRFIP2, CASP8, CRISPLD2, NOB1, HIPK2, TMTC1, ZNF366, STING1, TPCN2, HNRNPH1, NUP210, ATXN10, DEFB119, FRMD5, VGLL4, DHX8, ELP4, TCAIM, ZFR, COL27A1, ZC3H12D, ZDHHC22, GNA12, LMCD1, WDR1, C4orf50, TPH2, IFT140, PUS7, FBLN2, MTCL1, C1QTNF3, TMEM131L, SLC35F2, TRIB2, FMN1, NFIA, GRAMD2B, PAWR, SYT8, PDE8A, ZNF608, ALPK2, SPECC1, PHYHIP, POLR2B, FYCO1, EXOC2, ACSS3, ADPRHL1, FOSL2, PGBD5, WIF1, PDE7B, FAM193A, ITGBL1, TRAF6, MORF4L1, CASQ1, LBR, ZNF710, MYH9, RBMS1, OR10J1, GTF2F1, TPM1, TPO, LRCH1, TENM2, COL4A2, ZC3H4, IL7R, SETX, TACC2, TRIM71, COPS8, TNFRSF19, ABHD2, DRC8, BMP5, ZC3H14, RND3, MYOF, TRIP12, PDZRN3, GDPD5, PCNX2, CHD5, TRIO, WDR75, VTI1A, CLMN, UCHL1, ZFYVE28, NFIC, PDCD1LG2, TMED2, ZNF350, NTHL1, RCBTB2, SMOC2, C10orf71, EFHC2, ZC3HC1, OR51E1, MFHAS1, TOP2B, APMAP, SGMS2, CNTNAP5, HNRNPUL1, MAP7, BACH2, NXN, WDR91, ATM, ACSBG1, SDK1, POM121, COL28A1, RPS6KA2, COL6A3, RFLNA, ZNF445, DIS3L2, MECOM, DLC1, SRGAP2, YBX3, ANKH, XPO6, PMPCA, SLC22A2, BAG3, PKD1L1, COL18A1, PLCH2, TM4SF19, NCAPG, CSRNP1, WBP1L, EIF4G1, CRYL1, SCN4A, FUS, PINX1, KDM3A, MOB3B, SHANK2, TMEM132C, NMI, SCRN1, MTUS1, WWOX, TOM1L2, EMSY, THBS1, IPMK, UBTD2, ADARB2, HACD2, TACO1, KCNQ1, ACTG1, TMCO5A, MBTD1, TTF2, NEB, MLLT1, NT5E, TIMELESS, TSGA13, NEDD9, PLD5, NPFFR2, ADCY2, KLF12, TMEM51, SIL1, CDH11, KBTBD2, NTSR1, TNXB, CCDC50, RBKS, BMS1, SPSB4, LUM, SORL1, MED18, TULP4, TMEM8B, MAGI1, AGO2, NOA1, LMF1, GALNT17, BCAT1, ESYT2, PTP4A2, C1orf198, MAZ, MYRF, IL1RAP, APLP2, SMPX, CDCP1, ALDH1A3, ETS1, POU6F2, NTRK3, TERT, PRKG1, ABRA, RAD51B, POLR1A, OR2M5, ZNF532, WIPF1, SGCZ, SHF, PRRC2B, PEAR1, ANXA4, LONRF1, TTLL4, ASXL2, SYNPO, RGS7, GALNT9, GULP1, PRRT4, DSCAM, DOCK4, NFATC1, CDH8, ARF6, PAXIP1, SLC25A37, AGRN, RXRA, FAM89A, PTPN14, FTSJ1, OGFOD3, VPS41, SKI, NAV2, GSE1, MAML2, ZSWIM5, INPP4B, PCID2, TCP11L1, PCSK6, KIF20B, PITPNM3, SUCLG2, PCNT, TRIM55, MTDH, IRF2BP2, CENPF, MCC, NHERF2, TTC7A, EARS2, PDE1A, NCOA5, NR6A1, RBFOX3, GNB4, RRP15, GMEB1, PARD3B, TRIT1, AKAP13, UST, C3AR1, HMCN1, CCN2, LRRC15, GASK1B, RCAN1, NRG1, HTRA1, CTPS1, FBN1, FMNL2, KIF16B, SOS2, DNAJC24, PRR5, SLC6A6, CARS1, CUX1, TACC3, TMEM71, AFAP1L2, SPON1, TUBB2A, IGFBP7, CMIP, BRD2, ANAPC11, PXDN, TG, SCARA5, C3orf52, CLSTN2, CREB5, SYTL3, WNK1, LRP11, AOPEP, CACNB2, NUP98, AUH, CYFIP2, PFKP, TUBB1, TMOD2, RRM2B, EXOC4, SETD5, HECTD4, PALLD, ENDOD1, MTHFD1, PTPRN2, SRPK2, ABL1, TTYH3, PITPNA, PTHLH, SSUH2, TPGS2, COL3A1, FNIP2, ADAM10, NUDT1, MCF2L, OR2M2, MBNL1, TCOF1, RTEL1, CCDC73, RBM25, SHROOM3, CST9L, ZNF519, CNN3, RAPGEF1, ELMO1, TEX29, ALG9, NCOR2, C1QTNF8, SMCO3, JMJD6, ARHGAP24, FNDC1, MYO16, KIF5B, PLK4, CANX, PAK1, KRTAP2-1, FANK1, NRCAM, SMARCA2, UNC5B, CTNND1, IGF2BP1, MAML3, STAU1, WLS, RBMS3, TMEM170B, OR4C3, MACF1, ABCC5, CKAP2L, BCCIP, POU2F2, CCDC88C, TNFRSF1A, ATP10A, AHCTF1, IGF2BP2, ABI3BP, SNAP47, SLC45A2, CCDC6, NOTCH1, DOCK1, KANSL3, DNM3, SGCD, MAP2K3, LCA5, SH3BP5, APBA2, ALK, OR4A16, IRS1, MITF, SEMA5A, KLHDC4, MRPL45, NIN, PLEC, SMURF1, ERI3, SLC49A3, GPI, ARHGAP6, UHRF1, KCNAB2, DEPTOR, ADCY9, CCNY, ATP9A, C1orf162, KRTAP4-7, GJD4, HSPB7, IGF1, FGGY, GDF5, SMAD7, DNAJC16, PTDSS1, SH3PXD2A, RPA2, BAHCC1, PRDM16, MFAP5, ARHGEF2, BHLHE40, INTS6, UNC5D, RHPN2, XIRP1, RFC3, RASSF5, GFRA1, PDLIM5, NPLOC4, TENM4, RNF145, EIF4E, MSRA, DYNC1H1, NEDD4L, PRPF6, AFAP1, CSMD1, THRB, SLC38A8, HRH1, DPP10, GPR83, MACO1, MAPKAPK5, SCG5, CAMTA1, RAD21, ABCA4, EIPR1, CEP192, KCNE4, HNRNPR, OR4A5, ATP11A, LRRFIP1, RAP1GAP2, ZFHX3, MAP3K7CL, CHST9, NUFIP2, CTNNA1, TMEM248, GNG12, SPTLC2, TMEM132B, GNA14, AMIGO2, PRAG1, LRRK1, TBC1D4, ATP9B, CBFA2T3, RBM33, ACSL1, PWWP2B, BICDL1, MYLK, RAPGEF4, ETV4, CD164, GPBP1L1, ABCC1, NXF1
Column: mmc2.xlsx-iPS-MSCs_-_day_0_vs_day_7-Unnamed_16

Genes (194): QPRT, SNCA, CLDN1, FZD2, USPL1, PCDHA3, TCEAL9, PLCXD1, CDH10, OTUD3, PCDHB10, ZNF660, IGF2BP1, MAMDC2, PTPRF, KHDRBS1, FRZB, MTF2, SYT14, ATP5MJ, KRT8, ZNF737, WDR77, CLMN, RTCB, SNRPN, MAGT1, MEIS2, GLCE, ADGRG6, CCNC, ANP32E, ZNF675, PEG10, STK33, CYTL1, EPHB2, PLP1, MYH10, B3GNT5, GLI2, PKIB, HNRNPM, TOP2B, DPPA4, ZNF721, PAX3, LRRFIP1, BCHE, TET1, COL4A5, HNRNPA1, RPL24, SEMA3D, COX6C, ANKRD18B, DCC, CDK17, SNRNP200, SCG2, SFPQ, DPY30, MLLT11, BEX4, GALNT7, NDUFA1, CHML, SEMA3A, FGD6, RHOJ, KDM1A, TSPAN14, SNRPF, FAM177A1, IGF2BP3, SORL1, SEC61G, TEAD2, CNIH2, SACS, SETSIP, PIK3C2B, SHC3, PRPSAP2, ITM2C, SPATS2, VBP1, DENND5B, CLSTN2, ZNF254, DNAJB14, CYRIB, POGLUT2, TMSB15B, PLEKHF2, MYEF2, GDI2, CANX, MCAM, FABP5, FLI1, MED10, SYT1, PEAR1, KLHL4, COX7A2, GABRA3, B4GALNT4, ZNF124, DKK2, PKP2, FSD1, ST6GAL2, PPP4R2, MCTP1, CHCHD7, FBN2, PDE7A, NRK, CCDC102B, SLC6A16, ARHGAP42, NDUFAF1, ZNF92, LAMB1, ZNF860, LRRC17, HMGB3, FOSB, BCL11A, ZNF146, SMNDC1, BEX1, LAPTM4B, SNRPD3, TRIM59, EMB, DIPK1B, MPP4, LBR, CBX3, SLC16A14, NXPE3, LSM14B, OCIAD2, CFDP1, PPIA, PGAP1, FAM171A2, COX7B, INA, CCDC112, CHRNA5, ACTG2, NPM1, TIPARP, CIAO2A, CRHBP, ECHDC1, RAC3, F2RL2, CYCS, HMGA2, ILF2, CDH6, SOX11, CCDC138, ADAM19, SLC25A24, SLC6A15, INPP5F, NEDD4L, TTYH2, RPS13, TARDBP, RO60, TSPAN6, HNRNPC, ELMOD2, PDLIM3, SERTAD4, C17orf75, EIF4G2, ISYNA1, ATRNL1, LMAN2L, HINT1, MDFI, SAAL1, LAMP3, CRMP1, SRSF9, APBA2, WLS
Column: mmc3.xlsx-iPS-MSC_vs_MSC-Unnamed_1
Caption: between MSCs and iPS-MSCs (2-fold differential expression and adjusted p value <0.01; Figure 2E; **Table S2**)  Table S2. Differential Gene Expression and DNA Methylation in iPS-MSCs versus MSCs

Genes (138): SHOX2, EXOSC5, SH2D4A, SCFD2, SOD3, AKR1C3, DLX3, TBX15, C1S, HLA-DRB1, VSTM4, PROS1, STEAP1B, CSF1, VAMP5, CTSK, SFRP4, PDE1A, DHRS3, MYO1D, ADPRH, C1R, CLU, ENPP2, ZNF705A, STEAP1, DNAAF11, GPNMB, MR1, ID3, TBX18, LBH, KCNK2, LPXN, COX7A1, VCAM1, PARP3, BHMT2, ADAMTS2, COL14A1, FAM180A, SHISAL1, STEAP2, CYP1B1, P2RY6, EIF4G2, KCND2, GYPE, C1RL, DCLK1, NSMCE1, ZNF132, RBP4, CHI3L1, CRISP1, STOM, PMP22, KREMEN1, LY96, NFASC, RPL13, EYA2, MTSS1, OR1Q1, C5orf63, PODN, GCNT1, CCL28, KCNJ15, GALNT12, AKR1C1, STEAP4, SERPING1, CNPPD1, CREG1, ISLR, PENK, ANKH, HLA-DMA, BEST1, PXMP4, PLBD1, ABCA6, NNMT, STAT1, ROS1, FNDC1, ABCC9, ADAMTS5, ALDH1A3, XAF1, LIPK, IK, ACSS3, SLC31A2, PAXX, IFITM2, LTBP2, SERPINA1, ILF2, DPT, IL1R1, PDE4DIP, AKR1C2, RCN3, DIRAS1, PURA, CMKLR1, CRLF1, NDUFAF3, PRG4, ARHGEF3, NDNF, LRRC2, HSPB7, H1-0, ZFP3, ESM1, PAPPA2, C3, CD74, IL34, GUK1, JTB, CD302, IGFBP3, NKAPL, TNFRSF11B, XG, MILR1, ZEB2, CCN5, SMAD6, RNH1, ACOX2, SMOC1, LRMDA, RPL28
Column: mmc3.xlsx-iPS-MSC_vs_MSC-Unnamed_7
Caption: between MSCs and iPS-MSCs (2-fold differential expression and adjusted p value <0.01; Figure 2E; **Table S2**)  Table S2. Differential Gene Expression and DNA Methylation in iPS-MSCs versus MSCs

Genes (1207): B3GNT3, PKNOX2, FBN2, TCP11L1, DCHS1, SPTBN1, CCDC85C, EMP3, MUSTN1, C1orf21, WNT11, PID1, IQCK, GJB2, RGS12, NGFR, TSPAN4, EBF3, SRARP, LRRC2, LCE1C, ZDHHC14, MT1H, HLA-F, AGAP3, CRISPLD2, TBC1D16, MACF1, CACNA2D1, SHCBP1L, ADAMTS17, COLGALT1, DPF3, RTN4RL1, SRCIN1, ZNF423, ITPR1, RPTN, ULBP1, NR2F2, CLSTN2, PTPRF, CELF6, STMN3, KL, HTRA4, PRRT4, ALG9, PHLDB1, TRAF3IP2, KCNQ4, SYNGAP1, SKIDA1, PLXND1, NES, CCDC42, FZD7, SHANK2, KCNH3, DNMBP, SUN1, NRN1, REX1BD, TMCC2, TFAP4, NPHP4, SCARF2, IGF2BP2, NIN, PAPPA2, GATA2, SP6, POU3F3, MAP6, HOXC4, NRGN, SALL4, ESR1, RNF130, AUTS2, SAMD14, CHRNB4, EXOC4, AGAP1, PDGFA, HOXD4, BASP1, RABGGTB, SPAG6, TLL2, GALNT18, PTGR3, RAB6B, FEV, SH3BP2, HESX1, MYT1L, TSPAN11, SERPINA11, HMX2, GLIS1, CREB3L1, MBP, GSE1, CADPS2, PRSS48, MYLK3, PALM2AKAP2, RUFY4, AKT1, ZEB2, FNDC1, SLC9A3, PHGDH, IGF2BP3, KIF17, TOR4A, DAP, TBC1D14, PACS2, SLC29A2, EGFR, SLC10A7, LYPD1, PARD6B, DPYSL3, KCNH2, AJUBA, SOX11, NIPAL2, MSX2, NEK10, OTP, SLIT3, SCHIP1, IGDCC4, SEMA3B, TNN, TBX5, ROR2, FOXK1, CYP1B1, WDFY3, DENND2B, CORO6, FAM169A, ARHGAP27, FXYD7, FOXP4, TGFB1I1, GABBR1, ALDH1L1, PAX6, UNCX, SORCS2, ZBTB46, TNIK, IRX6, GNAI3, C1orf87, SAMD11, SPON1, TRIO, SKAP2, SLC7A5, HOOK1, ENC1, SIK1, PRDM14, GREM2, DMRT2, KCNQ5, SLC6A12, LTBP3, PPDPF, CACNB2, RFX4, CTPS1, BMI1, COL9A1, YAP1, SULF1, RPH3AL, MGST1, CENPV, PRKAR1B, PRRX1, PAM, DLL1, WLS, CLEC2L, TNK1, CNOT11, MSX1, SLCO2A1, ADGRB2, RNLS, ATG4B, HOXB5, ANK2, CRTAC1, NSMCE2, GLTPD2, USP24, RASAL2, HOXA7, DNMT3B, MYH11, TP53I11, DTX4, GAL, ZNF385A, NR6A1, TMEM88, ANKRD1, SLC29A3, MLPH, MT1A, YPEL2, ZNF587, MUC12, ARHGEF7, DHX32, WWOX, SEPTIN5, MVB12B, ARHGEF10, KRT18, FOXL2NB, ANXA3, GCK, RIPK3, CCNG2, SPAG17, MYLK, CDC14A, MRPS9, STOX2, ETV4, FGR, AIFM3, MAGI1, ZNF549, SLC25A27, FMNL1, GRM2, STK32C, SEPTIN10, CASZ1, MYO5A, PDIA5, EPS8L2, SLC1A2, CTU1, SGSM2, GPRC5A, DYSF, MATN2, TGIF2, ASAP1, GDF6, SPRY4, PRPH, LINGO3, LSP1, F11R, CAMKMT, ZNF536, FXN, C1orf105, ALPK1, PTPRU, CYP26B1, THSD4, TMPRSS9, CYFIP2, RAD51B, PPFIA4, NTMT2, AFF3, PCDH9, IGF2BP1, PSG11, HIVEP3, ADCY10, KCNJ11, STK10, BAIAP2, SERGEF, TAF4, KCNIP2, CBFA2T2, BCL11B, MYCN, TNFSF9, TSPAN18, CDX1, SLC17A7, SNX25, STRA6, BICDL2, FOXD2, GJA3, FAF1, RBM24, EYA1, CD81, CBFA2T3, TNNT2, DLEU7, ATXN7L1, MECOM, KIAA0513, SUCO, SPATA18, ISLR2, CCDC112, VGLL4, PNMA8B, TNS3, EHBP1, PAX9, FLVCR2, HPCAL1, CNPY1, ARAP3, CEP112, SEMA6A, HLF, NXN, FLNB, MACIR, ADCY3, TMEM51, SHISA3, SELENOM, PALD1, TIAM1, LAMC2, FGD4, TLE6, ABR, SKOR1, MKX, KCTD15, ANO1, SLC22A23, EPB41L3, PAPPA, LIMCH1, ARHGAP23, FAM110A, HOXD13, BORCS8-MEF2B, KDM4C, TARS3, DGKG, ZFHX3, RIN3, SH3TC2, RHCE, SLC45A3, LMO2, NPM1, MCF2L2, ATOH8, PARD3B, ENOX1, FBLN1, PXT1, SMOC1, FXYD1, HUNK, MSI2, GREB1, CAMSAP1, CMTM4, CLRN3, CSGALNACT1, MCC, QSER1, ITPRIP, SNX8, RBPMS2, SND1, ALX3, MYOF, MDGA1, GMPR, TANC1, KCNN4, BAMBI, MAPK8IP1, EFNA5, CMSS1, BDNF, SLC6A7, ITPR3, PRDM16, PRX, STON2, PHOX2A, KRT8, MFHAS1, ABRACL, FOXG1, CD83, EP400, DAPK1, GALNT2, SMG7, CER1, CPA5, ADGRL2, CRB2, ARMC3, NAV1, CUX1, MYO10, B4GALNT1, GALNT6, ATP13A2, CILK1, LAMB1, FIGN, SLN, INPP5F, ZIC1, DNAI2, RYBP, ITPKA, ZIC4, NFIX, PACRG, ADAM15, SORBS2, HIC1, PDE1A, SORD, ARID5A, WWP2, ETFB, SLC22A11, DYNLT5, MN1, FAM50B, MGARP, DNM3, RBM33, CLYBL, BCR, SH3BGR, PELI2, FHAD1, DOK4, PLEKHG5, WNT10B, HOXB2, CNTFR, KLF14, FAM131C, KDM2B, SLC9D1, ARHGEF3, ZFPM2, SIX2, LRRC8D, RAB37, GMDS, KCNJ9, SLC20A2, PTGIS, CPEB4, DDR1, FAM171A1, BACH2, NPAS3, ZFAND3, ZNF516, HLX, YPEL4, METAP1D, LRRFIP1, RGS6, CIMIP1, GSC, COL4A2, CHD7, RPS6KA1, STIM1, TUBB, FERD3L, NFIC, EMSY, FGF9, TULP1, RCN3, E2F8, EEPD1, FLNC, SPPL3, TTLL11, NRL, TBX1, ARL4C, UCHL1, GAS2L3, PRKCZ, SMAD2, FOXJ1, SIX6, FARP1, SLC38A1, FAM120B, LPIN1, DLX4, TNFAIP8, SPOCK2, LNX1, COMP, EGR3, TMEM278, DHCR24, TNRC18, MAL2, KLF6, LBR, HOXD3, VWF, FAT1, SIM1, PLEKHG3, RBM47, RFX8, ADGRA2, NFASC, NEURL1B, SOCS1, ADAR, ST8SIA6, LARGE1, MCF2L, CRYGN, TNFAIP3, HOATZ, NR2F1, ATP11A, HOXA1, TSPAN15, CAMK4, PCOLCE, TET1, MB21D2, OSBPL9, EPHB2, SLC16A5, TNS1, FGF14, LRATD2, C2CD5, NTRK1, FLI1, ZNRF3, PODXL, ZBTB16, CGN, GATA3, VPS35L, CP, PRDM6, PLPPR2, FAM107B, PSD3, ZC3H18, RAI1, ARHGEF17, IMPACT, PLAGL1, LYPD6B, PSG4, TVP23A, RGS4, EYA4, WNT5A, DGAT2, ERC1, NRAP, POMC, ADORA2B, DHX58, HAS1, ST3GAL3, EMX1, BEND6, F3, KCNMA1, TXNRD2, IGDCC3, NR2E1, TMEM40, USP2, TRPM4, CSTPP1, LRP8, VWA2, TPM1, IGFBP2, SOD3, APOLD1, KCNE1, SPMIP8, DLG5, MAP3K14, KIF12, C1orf53, PLEC, CAPN8, SLC7A11, TBX3, COL13A1, SBF2, FDFT1, TRIM71, AXIN2, ARRB1, CAMTA1, OLIG3, MTSS2, EXTL3, GNA12, KCNQ1, ZBTB18, SLC6A9, WDR7, NME9, MEIS1, ANKS1B, DGKZ, LHX6, AVP, SP8, CHRD, KDM6B, CRYL1, GRIK4, SLC25A13, PARD3, KDM1B, ATXN1, RAB3IL1, RBM38, CPEB3, TCF21, SQLE, PLXNA4, EEFSEC, EMX2, FLG, TBCD, DAW1, KIAA1143, PCCA, RREB1, TBX4, PRDM1, STAC2, NFATC1, LRRN1, SPATS2, NODAL, C1QL1, CCNI2, APBB1IP, TRERF1, CDH13, PRDM13, TMEM150C, SNX29, COL26A1, NR5A2, GPR68, MYO5C, FZD2, SCUBE3, SNED1, IL17D, FARS2, HOMER3, PPP1R13L, SLC25A29, TBR1, MEIS2, HS3ST3B1, RBPMS, MAP2K5, SOX17, RUNX2, SDC3, ZIC5, VAT1L, MYO1C, NTN1, UPP1, POU5F1, ADAMTSL1, MON1A, PITX2, POMZP3, EVX1, CBX8, USP3, ENTPD6, NRXN2, SAXO4, ARHGEF16, SH3PXD2A, WSCD2, CCDC184, WNT6, SCD5, TAL1, PSD2, IQCE, HOXA4, PRTG, LHX9, EPB41L4A, APP, HHIP, MDFI, AMPD3, ELOVL2, SSBP3, SPTBN4, KLF5, HRNR, H2BC12, HOXC8, CRIP2, CDC42BPG, SIPA1, PLXNC1, KIFC3, SMAD3, ZIC2, NCS1, SSBP4, CDHR5, ESRP2, MYO3B, ZNF518B, DLX5, ABHD17B, SCD, CPXM2, HAND2, NOTCH1, NR4A3, NAV2, KRABD2, KCP, HIP1, TRAF5, IPMK, PEX14, SLC13A4, EOMES, TBXT, DUSP4, RALGPS1, PBX1, SPSB4, SERINC5, ZNF503, CCDC88C, KCTD1, MEX3C, KCTD12, RFPL2, PDLIM1, TLR3, USP44, SINHCAF, NGEF, ST14, SHROOM3, LMX1A, DST, CYP4F8, DUSP15, RANBP17, PDE11A, NYAP1, NUAK2, NCOR2, GRHL2, TFAP2A, PRLHR, SLC2A1, RIPOR1, COL5A3, ACOT7, IRX1, BARX1, SIM2, TCF7L1, JUP, RGS5, RBMS1, LMF1, SLCO3A1, SMYD2, NKIRAS2, DCLK1, WTIP, GP1BB, CTIF, LINGO1, SRGAP3, ERBB3, PRSS23, P3H2, BANP, NPM3, ZNF827, EPHA3, LIX1, CGNL1, BOC, BCL9, FOXF1, LHX4, TLE2, LTBP4, HOXD9, FGFR2, VIT, TENT5B, FZD3, PIEZO1, CEMIP, HOXA3, RHPN1, GARNL3, VAV3, RSPO2, USP10, ADARB2, PKD1, LFNG, TOP2B, BMP4, PNMA2, PEBP4, CACNA1D, TANGO6, NFATC2, EPB41L1, OSBPL3, RFTN1, AGK, PRDM8, LBX2, MAP3K5, SPTB, BPTF, WARS1, LLGL2, BTRC, DEF6, MARCHF9, CPNE5, MTSS1, XRCC4, PIPOX, SLCO5A1, SP9, CACNA1G, BCAT1, PAK1, EPB41L4B, MROH7, EPHA4, CDKL2, ACOT6, FBXL13, PRICKLE1, ALX4, ITGA6, TRAPPC9, PEAR1, STUM, BCL2L11, ETV6, PTPRS, ANO6, TENM2, TOM1L1, MARCHF10, BCL3, PDZRN3, CPLX1, ZMIZ1, DKK3, EVA1A, STK38L, NTF3, TFR2, AEBP2, CA14, UVRAG, RBM19, PCNX4, EXOC2, KLHDC4, ALDH1A3, HS3ST3A1, BCL11A, PSG8, VAX2, TCF7L2, RORA, HMGA1, COL18A1, TTC7B, CACNB4, ARHGAP22, CRNN, PTDSS1, CCNO, CDK14, CH25H, FLG2, SLC4A2, PCDH7, LTBP1, MAD2L2, ARHGAP26, BAHCC1, MAN1C1, VAV2, EMILIN3, SALL1, DNAJB13, RHD, HOXA5, SHTN1, FOXL1, TIAM2, NID2, HOXA2, ST3GAL2, PRKN, TP73, ABAT, PAX3, APOA1, HAND1, CDH23, SDK2, CFAP57, ADAMTS12, ASIC4, DCBLD1, RBM20, PRKAG2, RPTOR, LRRN3, PDXK, CXXC4, JHY, SCN4B, GATA6, OTX2, RGMA, HOXD12, RAPGEF5, GAREM1, KLHL14, COBL, BMP7, TSPAN33, NT5DC2, FBP1, UBA7, HOXA6, SPEG, CACNA2D3, NEDD4L, LHX2, SLITRK5, HOXD1, BMP1, VSIG2, PLEKHA2, TNPO1, MAST4, MTLN, RFX2, FABP6, ADCY2, SCFD2, LMX1B, MEOX2, HOXC12, BEST2, DEPP1, TINAGL1, HHAT, SLC26A4, COXFA4L2, HSPA12B, VXN, WNT5B, CREB5, MITF, TACC2, INHBB, PTCH1, RNF220, AANAT, ZBED3, SH3RF3, SLC14A2, SIX3, METTL22, CTCFL, DAB2IP, FOXB1, B4GALT6, ANXA2R, OLFML1, GNAS, GNG8, RGS3, SNTG2, LYRM4, PTK7, LDB3, FAM227B, IRF7, CABLES1, TRIM2, HDAC9, FBRSL1, EIF4E3, OSR2, C10orf105, PLEKHG6, LRRK1, CHST11, LCE6A, ELF3, ERG, FMN2, MAML3, ZNF710, MEX3A, NOL4L, RIPK4, SHROOM1, TBC1D4, GDPD5, TNXB, GSTM3, NRP2, NBEA, CACHD1, HSD17B14, MAD1L1, MAFF, LRP4, CMTR1, SLC25A42, NKX2-4, PDLIM5, CYRIA, SOX13, EBF2, TMCC3, FGFBP1, INPP5A, PRIMA1, CACNB3, MSRB3, TLX2, MGMT, CBX4, ANGPT1, MED12L, IRX3, FGF12, PTPRZ1, MSC, FAM24B, SFXN5, CYTH1, NCALD, SYNPO, PLEKHA4, SNX9, GIT2, GUCA1B, NEDD9, ITM2C, GSX2, NFIL3, FOXP1, SOX10, LAIR2, RSRC2, IRAK3, IL16, SEPTIN9, BMPR1A, ITGA9, TLE1, UNC5C, FGFR1, RAB26, DRD4, EXOC6B, FAM124A, CDK15, NXPH2, RGL2, NANOS1, INPP4B, NRG2, SOWAHC, AFDN, ZNF532, TBC1D2B, ABCC3, OSR1, FBLIM1, ZC3H3, USP5, BSCL2, OTX1, CALHM1, CHCHD6, IL15RA, LASP1, VIPR1, TMEFF1, KLF7, DNAH7, EVX2, CADM1, FBXL14, HSD11B2, URM1, ADCY9, WDTC1, TJP2, CALD1, TUBB2B, SEL1L3, BAHD1, EXT1, OSBPL6, ISYNA1, RASA3, SIDT1, BMPR1B, ZNF565, GABRB2, ANXA9, EVI5L, SLC12A7, ST6GAL2, SEC16B, GFRA4, HOXD11, EHD4, SIK3, KLF11, KSR1, KCNJ12, SOX21, KATNAL2, PAX8, TWIST1, RASSF2, LDLRAD3, BTBD9, TNRC6C, STX8, TEAD1, MACROD1, HNRNPF, DMRT3, PTPRG, RAP1GAP2, SHOX2, PPP1R13B, SLC39A8, NECTIN1, DNMT3A, IQSEC1, CORO7, LHFPL6, HOXC11, IGF1R, DKK4, GULP1
Column: mmc3.xlsx-iPS-MSC_vs_MSC-Unnamed_24
Caption: between MSCs and iPS-MSCs (2-fold differential expression and adjusted p value <0.01; Figure 2E; **Table S2**)  Table S2. Differential Gene Expression and DNA Methylation in iPS-MSCs versus MSCs

Paper: PMC4266008
